Paper: PMC10815046
Source: Rummagene, which extracts columns of genes from supplementary tables. Genes are given as human symbols even where the study used another organism, and not in the table's order.

Column: genes-15-00124.nxml-Table_1-Host_Gene
Genes (10): BCL2 GAPDH MYO1D NSD2 NUP188 PHIP PTEN PUM1 TP53 TRIP12

Column: genes-15-00124.nxml-Table_2-Host_Gene_ID
Genes (6): MYO1D NSD2 NUP188 PHIP PUM1 TRIP12
